Paper: PMC12010460
Gene lists read by software from the paper's tables and supplementary files (Rummagene). Names were converted to human gene symbols, whatever the organism studied; row order is not kept.

Column: MEC-34-e17744-s002.xlsx-Table_S3-Table_S3_Sequences_of_the_primers_and_synthesized_DNA_fragments_used_to_clone_genes_in_this_study
Genes (9): BDH1 CYP26B1 CYP2J2 FA2H HSD11B1 PYROXD2 RDH10 SDR42E2 TTC39B

Column: MEC-34-e17744-s002.xlsx-Table_S4-Unnamed_1
Genes (9): BDH1 CYP26B1 CYP2C19 CYP2J2 FA2H HSD11B1 PYROXD2 RDH10 SDR42E2
